Gene lists read by software from the paper's tables and supplementary files (Rummagene). Names were converted to human gene symbols, whatever the organism studied; row order is not kept.

Genes (7): ABCA1, CYP46A1, ABCG1, SOD1, GPX1, SREBF2, CYP27A1
Column: DataSheet_1.docx-1-Gene
Caption: Fisher Scientific, UK following the manufacturer’s instructions. Primers used for qRT-PCR are listed in **Table S1**  Click here for additional data file

Paper: PMC10602650
